Gene lists read by software from the paper's tables and supplementary files (Rummagene). Names were converted to human gene symbols, whatever the organism studied; row order is not kept.

Genes (1576): A2M, AAR2, AASS, ABCA13, ABCB1, ABCB6, ABCC4, ABCG1, ABHD17C, ABL1, ACADL, ACADS, ACBD6, ACKR1, ACOT11, ACSS3, ACTB, ADAM19, ADAM28, ADAMTS10, ADAMTS15, ADAMTS19, ADAMTS7, ADAMTSL2, ADAMTSL5, ADCY1, ADCYAP1R1, ADD2, ADD3, ADGRA2, ADGRB1, ADGRB2, ADH6, ADIPOR1, ADRB1, AGAP2, AGRN, AHCYL1, AHDC1, AHNAK, AHRR, AIP, AK1, AK5, AKAP6, AKR1C1, AKR1C3, AKT1S1, AKT2, ALDH1A2, ALDH1A3, ALDH8A1, ALK, ALKBH7, ALOXE3, ALPK2, AMACR, AMD1, AMER1, AMIGO2, AMPH, ANKEF1, ANKRD1, ANKRD13B, ANKRD2, ANKRD24, ANKRD31, ANKRD42, ANKRD46, ANKRD6, ANXA1, AOX1, APH1B, APOD, APOE, APOL2, AQP11, AQP3, AQP5, ARF5, ARFGEF3, ARHGAP44, ARHGDIB, ARHGEF35, ARL14, ARL4C, ARL4D, ARRDC3, ARSB, ARSJ, ASGR1, ASIC1, ASPNAT, ASRGL1, ATE1, ATF7, ATG4A, ATOH8, ATP11A, ATP11C, ATP5MC2, ATP8A2, ATRNL1, B3GNT9, BAHCC1, BAIAP3, BAMBI, BASP1, BCAM, BCKDHB, BCL6, BEND3, BEST3, BEX1, BEX5, BFSP1, BGN, BID, BIRC3, BIVM, BLMH, BMF, BMP2, BMP6, BMP8B, BNC1, BNC2, BRD4, BRF2, BRI3, BRINP1, BRME1, BTBD2, BTBD8, BTC, BTN3A2, BTRC, C11orf71, C19orf81, C1GALT1, C1QTNF1, C1QTNF3, C1orf115, C1orf226, C1orf50, C2CD3, C2CD4C, C3orf52, C4BPA, C5orf15, C5orf46, C6orf132, C8orf34, C8orf58, C9, CA10, CA11, CA14, CA3, CA8, CABLES1, CACHD1, CACNA1B, CACNA1D, CACNA1G, CACNA2D1, CACNA2D2, CACNG4, CACNG8, CADM3, CADPS, CALB2, CALHM2, CALHM5, CAMK1D, CAP1, CAPZB, CARD10, CARD6, CARM1, CASP8, CASZ1, CATSPER2, CATSPERT, CAVIN3, CBLN3, CBR3, CBX6, CCDC102B, CCDC141, CCDC144A, CCDC148, CCDC152, CCDC28B, CCDC68, CCDC85B, CCDC88B, CCK, CCL7, CCNB1IP1, CCND1, CCNP, CCNY, CD200R1, CD274, CD276, CD40, CD58, CD99, CDC42EP1, CDC42EP4, CDC50B, CDH13, CDH3, CDK6, CDKL5, CDKN2A, CDR2L, CEACAM20, CELF2, CEMIP2, CERS1, CFAP206, CFAP251, CFAP263, CFAP45, CFAP58, CFAP65, CFAP95, CGB5, CGB7, CGNL1, CHAC1, CHCHD7, CHEK2, CHFR, CHMP2B, CHMP4C, CHMP5, CHMP6, CHRNB1, CHST4, CHST6, CHST9, CHSY3, CIB1, CKMT1A, CKMT1B, CLDN10, CLDN19, CLGN, CLIC4, CLIC6, CLIP2, CLMB, CLMP, CLN3, CLRN1, CLUL1, CMTM3, CNKSR2, CNN2, CNOT6L, CNPPD1, CNPY3, CNTN3, CNTN6, CNTNAP2, COBLL1, COL1A2, COL22A1, COL26A1, COL3A1, COL4A4, COL4A5, COL5A2, COL6A3, COL7A1, COL8A1, COLGALT1, COMMD2, COMMD9, CORO2B, CORO6, COX15, COX6C, COX7A1, CPAMD8, CPB2, CPEB2, CPHXL, CPLX1, CPNE1, CPNE4, CPPED1, CPT1C, CPTP, CRACDL, CRAMP1, CRB2, CRB3, CRISPLD2, CRMP1, CRTAP, CRTC3, CRYAB, CRYBG1, CSF3, CSMD2, CSRNP3, CST1, CST4, CST6, CTBP1, CTDSP1, CTDSP2, CTNNA3, CTNNAL1, CTSK, CTTNBP2NL, CXCL1, CXCL6, CXCR4, CXCR5, CYB5R3, CYFIP2, CYGB, CYP11A1, CYP1A2, CYP1B1, CYP27C1, CYP2W1, CYSTM1, CYTH3, DAG1, DAZAP2, DBNDD1, DCDC2C, DCHS1, DCLK2, DCN, DDIT3, DDIT4L, DEFB109B, DENND1B, DENND1C, DENND2D, DESI1, DEUP1, DGCR6, DGKD, DGKG, DGKH, DHRS2, DIDO1, DIO2, DIPK1B, DKK2, DKK4, DLGAP1, DLL4, DLX1, DLX2, DLX3, DMAC2L, DMTN, DNAAF11, DNAH6, DNAH9, DNAI1, DNAJB14, DNAJC12, DNAL1, DNER, DNHD1, DOCK10, DOCK11, DOCK8, DOT1L, DPF3, DPP6, DPT, DRAM1, DRP2, DSG2, DUSP16, DUSP2, DUSP4, DVL3, DYNAP, DYNLT3, DYSF, DZIP1, ECE1, EDA, EDNRA, EEF1A1, EEF2, EEF2K, EFHC2, EFHD1, EFL1, EFNA2, EFNB1, EFNB3, EHD2, EHD3, EHHADH, EID1, EIF3C, EIF3E, EIF3F, EIF3L, EIF4B, EIF4E2, EIF4E3, EIF4EBP3, ELF2, ELF3, ELF4, ELK1, ELOVL4, ELOVL7, EMILIN1, EML5, EMP1, ENO1, ENO2, ENPP4, ENPP5, ENTPD3, ENTREP2, EPAS1, EPB41L4B, EPCIP, EPDR1, EPHA7, EPHB1, EPHB2, EPHX1, EPHX3, EPHX4, EPM2AIP1, EPOR, EPPK1, ERAP1, ERAP2, ERBB3, ERC2, ERCC6, ERF, ERMP1, ESM1, EVA1C, EWSR1, EXT2, EYA4, F13A1, F5, FAAH, FAAH2, FAAP100, FAIM2, FAM107A, FAM131B, FAM13C, FAM149A, FAM153A, FAM168A, FAM171B, FAM181B, FAM234A, FAM241B, FANK1, FAP, FARP2, FBLL1, FBN1, FBP1, FBXL14, FBXO10, FBXO16, FBXO31, FBXO48, FBXW9, FCHO1, FEM1B, FERMT2, FEZ1, FGD1, FGD3, FGF1, FGF12, FGF13, FGFR2, FGFR3, FHDC1, FHL1, FHL2, FHOD3, FIBCD1, FICD, FILIP1L, FKBP9, FLNB, FLT1, FMNL2, FMNL3, FN1, FNDC1, FNDC5, FOXC2, FOXF1, FOXJ1, FPR1, FRG2, FRMD8, FRMPD1, FSAF1, FSCN1, FSTL3, FYTTD1, FZD1, GABBR2, GABRA4, GABRA5, GABRE, GALNT12, GALNT2, GALNT8, GARNL3, GAS1, GAS2, GAS6, GASK1A, GATA2, GATAD2A, GATM, GBP2, GBP3, GBP4, GCA, GCAT, GCHFR, GDAP1, GDF6, GFAP, GFM2, GFRA1, GHR, GJB2, GJD3, GLB1L2, GLI2, GLIPR1, GLIPR2, GLIS1, GLIS3, GLRB, GLRX, GLS, GLS2, GMEB2, GNA14, GNB4, GNG11, GNG4, GOLPH3, GOLT1A, GP1BB, GPC5, GPNMB, GPR156, GPR158, GPR176, GPRC5C, GPT, GPX3, GRB10, GRIN2B, GRIN2D, GRK3, GRN, GRP, GSC, GSTM1, GTF2F2, GTF2H4, GUCY1A2, GYPC, H1-10, H2BC11, H2BC15, H2BC4, HACE1, HAGH, HAPLN3, HAUS7, HCFC1R1, HCN2, HDAC1, HEPH, HEY2, HHIP, HIGD1A, HIP1, HIVEP1, HLA-A, HLA-DOA, HLA-DPA1, HLA-DRA, HLX, HMGA2, HMGCS1, HNRNPA1, HOOK1, HOXB2, HPS1, HR, HRH1, HRH2, HS3ST1, HS3ST3A1, HS6ST2, HSCB, HSD17B2, HSPB8, HSPE1-MOB4, HTR2B, HUNK, ID1, ID2, ID3, ID4, IDH3A, IFFO1, IFI30, IFNAR1, IFNLR1, IGF2, IGF2BP2, IGLON5, IGSF1, IGSF3, IL11, IL11RA, IL12A, IL15, IL17RD, IL17RE, IL18, IL18BP, IL20RB, IL21R, ILKAP, ING4, INHBA, INHBB, INPP4B, INPP5A, INPP5D, INSIG1, INTS2, IP6K3, IRAG1, IRF2BP2, IRF6, ISY1-RAB43, ITGB6, ITGB8, ITM2C, ITPKB, ITPRIPL2, JAK1, JAK3, JAKMIP2, JCAD, JMJD8, JRK, KALRN, KAZN, KBTBD11, KBTBD3, KCNA2, KCNAB1, KCNAB2, KCNC3, KCNC4, KCNJ10, KCNJ2, KCNJ4, KCNMB2, KCNN1, KCNN3, KCNQ1, KCNQ3, KCTD12, KCTD15, KCTD4, KCTD9, KDM7A, KDR, KDSR, KHDC3L, KHK, KHSRP, KIAA0930, KIAA1671, KIAA1958, KIF1A, KIF27, KIF5C, KIF7, KIRREL2, KIRREL3, KISS1, KIT, KLF13, KLF15, KLHDC7A, KLHL17, KLHL4, KLKB1, KLRG2, KMT2E, KNDC1, KREMEN1, KSR2, LACTB, LAMB1, LAMC2, LAMP3, LAPTM4B, LARGE1, LARGE2, LASP1, LCA5L, LCN2, LDHA, LDLR, LDLRAD3, LGALS3, LGALSL, LGR4, LGR6, LHFPL2, LHFPL6, LIG4, LIMD2, LINC02798, LMBRD2, LMNA, LMO7, LMOD1, LMTK1, LNX2, LOXL2, LPAR2, LPP, LPXN, LRATD1, LRMDA, LRRC20, LRRC3, LRRC38, LRRC71, LRRC8A, LRRIQ1, LRRN3, LRRN4CL, LSM14A, LSM14B, LSR, LSS, LUM, LURAP1L, LYN, LZTS2, MAB21L3, MAFB, MAGEL2, MALL, MALT1, MAML2, MAN1A1, MAN1C1, MAP1A, MAP2K1, MAP3K1, MAP7D3, MAP9, MAPK12, MAPK6, MARCHF4, MARCKSL1, MARK1, MARVELD1, MASP1, MATN2, MAZ, MB21D2, MBD3L2, MCAM, MCF2L, MCFD2, MCOLN2, MCOLN3, MDM4, MEGF11, MEIOB, MEIS3, MESP1, MFAP2, MFAP3L, MFHAS1, MFNG, MGARP, MGAT3, MGAT4B, MGP, MISO1, MLLT1, MME, MMP12, MMP14, MMP16, MN1, MOAP1, MOB3B, MOCS1, MOXD1, MRGPRX3, MROH7, MRPS25, MSANTD3, MSI1, MSX1, MT2A, MTARC2, MTCL2, MTMR10, MTRF1L, MTSS2, MUC13, MUC6, MUS81, MXRA5, MXRA7, MYADM, MYCL, MYH14, MYMK, MYO10, MYO1D, MYO6, MYO7A, MYOC, MYOM2, MYOM3, MYRF, NAB2, NACA, NAGS, NANOS1, NAT14, NCK2, NCKAP5, NCOA3, NDEL1, NDFIP2, NDRG2, NDUFA8, NEDD4L, NEFH, NEFM, NEK3, NELL2, NEXMIF, NFASC, NGLY1, NID1, NIPAL3, NKIRAS1, NKIRAS2, NKX1-2, NLRP1, NLRP10, NLRP3, NME3, NME9, NMNAT2, NMNAT3, NOB1, NOL4L, NOP53, NOTCH3, NOTUM, NOVA1, NPAS1, NPAS3, NPIPA3, NPM1, NPW, NR2F1, NR2F2, NR3C1, NRBP1, NREP, NRG1, NRP1, NRXN3, NSG1, NSMCE1, NT5DC3, NTHL1, NTNG1, NTSR1, NUDT3, NUTM2A, NXPH3, NYAP2, NYX, OBSL1, ODAPH, OGG1, OLFM1, OLFML2B, OPN3, OR2C3, OR2M3, OR51E1, OR51E2, ORC4, OSTC, OSTM1, OTOGL, OXSM, P2RY2, P3H2, PABPC3, PACSIN1, PADI2, PAH, PAIP2, PAIP2B, PAN3, PAPOLG, PAQR8, PARM1, PARP16, PARP3, PARP8, PARVB, PATJ, PC, PCBD1, PCBP2, PCDH1, PCDH10, PCDH19, PCDHA10, PCDHA13, PCDHA2, PCDHA3, PCDHA6, PCDHAC1, PCDHAC2, PCDHB6, PCDHGA10, PCDHGA6, PCDHGA9, PCDHGB2, PCDHGC3, PCOLCE, PCSK4, PCYT1B, PDE10A, PDE2A, PDE4A, PDE8A, PDE8B, PDGFRB, PDIK1L, PDLIM2, PEAR1, PEDS1, PEDS1-UBE2V1, PER3, PERP, PFKFB4, PGAP3, PGAP4, PGM2L1, PGM5, PHEX, PHF2, PHF21B, PHF7, PHYHD1, PID1, PIGS, PIGZ, PIK3C3, PIK3R2, PIK3R3, PIK3R6, PIM1, PIP, PIR, PITPNC1, PKM, PLA2G4A, PLAAT1, PLAU, PLAUR, PLCG2, PLEKHA3, PLEKHG1, PLEKHG2, PLEKHH3, PLEKHO1, PLIN4, PLPP2, PLPP3, PLPP7, PLPPR5, PLS1, PMCH, PMF1, PNMA2, PNMA3, PNMA6A, PNMA8C, PODN, POFUT4, POGLUT2, POM121, POMGNT2, POU2F2, PPA1, PPIC, PPIL1, PPIP5K1, PPP1R1C, PPP1R35, PPP1R37, PPP1R3C, PPP4R4, PPP6R1, PRCC, PRCD, PRELID2, PREX2, PRKAA2, PRKACA, PRKAR1A, PRKCA, PRKCH, PRKCQ, PRKCSH, PRKD3, PRMT2IP, PRMT6, PROB1, PROS1, PRR16, PRR22, PRR3, PRR36, PRRC2C, PRRT2, PRRX2, PRSS16, PRSS23, PRSS35, PRUNE2, PSD2, PSD4, PSMD2, PSORS1C1, PTBP1, PTGER2, PTGIS, PTGR3, PTMS, PTOV1, PTPA, PTPDC1, PTPRF, PTTG1IP, PTX3, PURB, PUS7, PVALB, PVR, PXDC1, PXDN, PXMP2, PYCARD, QNG1, QPCT, QRFPR, R3HCC1, RAB38, RAB3IP, RAB40B, RAB4A, RAB6B, RADIL, RAI1, RALGPS1, RALYL, RAMP1, RAP1B, RAP2B, RAPGEF1, RARG, RASA4B, RASGRP1, RASSF2, RASSF5, RASSF8, RBFOX1, RBKS, RBM11, RBM23, RBM7, RBP7, RBPMS2, RCC2, RCOR1, RECK, REDIC1, REEP6, REN, RENBP, REXO1, REXO2, RFFL, RFTN1, RGPD5, RGS16, RGS7, RGS7BP, RGS9, RHCE, RHOJ, RHOU, RIMKLA, RIMKLB, RIMS4, RIPK4, RIPPLY2, RNF180, RNF212, RNF217, RNF43, RNF8, ROCK2, RPA2, RPIA, RPL10, RPL10A, RPL11, RPL12, RPL13, RPL13A, RPL14, RPL15, RPL17, RPL18, RPL18A, RPL19, RPL21, RPL23, RPL26, RPL27A, RPL29, RPL3, RPL5, RPL7A, RPRML, RPS13, RPS15A, RPS16, RPS23, RPS25, RPS27, RPS3A, RPS6, RPS6KA4, RPS6KA6, RPS6KL1, RPS8, RPS9, RRAGD, RREB1, RRM2B, RSPH1, RSPH3, RSPO4, RTL10, RTL5, RTN4RL2, RUBCN, RUNX1, RXFP1, S100A16, S100B, SAA1, SACK1A, SACS, SAMD11, SAT1, SATB1, SAV1, SC5D, SCD5, SCG2, SCG5, SCLY, SCN3B, SCN4B, SCOC, SCRG1, SCRN1, SDC2, SEC11A, SEC11C, SEC14L6, SECTM1, SEMA3E, SEMA3F, SEMA5A, SEMG1, SENP6, SENP7, SEPTIN9, SERPINA3, SERPINA5, SERPINB9, SERPIND1, SERPING1, SERPINH1, SERPINI1, SERTM1, SESTD1, SETBP1, SEZ6L2, SF3A2, SFN, SFXN1, SFXN4, SGCA, SGIP1, SH3BGR, SH3BGRL2, SH3GL1, SH3PXD2B, SHANK2, SHB, SHBG, SHISAL1, SHOX2, SIAH1, SIDT2, SIPA1L1, SIRT1, SIX3, SKIC8, SLAIN1, SLAMF9, SLC12A5, SLC16A12, SLC16A2, SLC16A9, SLC17A5, SLC17A9, SLC18A2, SLC1A5, SLC22A3, SLC25A25, SLC25A26, SLC25A28, SLC25A4, SLC26A4, SLC27A6, SLC28A3, SLC30A10, SLC31A1, SLC31A2, SLC35F2, SLC44A3, SLC46A1, SLC46A3, SLC4A7, SLC67A2, SLC6A9, SLC7A4, SLC7A5, SLC8A3, SLC9A5, SLC9A7, SLC9A9, SLC9C2, SLCO2B1, SLF2, SLIT2, SMAD3, SMAD6, SMAD9, SMARCC1, SMARCD2, SMCO3, SMIM10L2A, SMIM10L2B, SMIM24, SMIM43, SMKR1, SNAI1, SNAI2, SNCA, SND1, SNTB1, SNTG2, SNX10, SNX24, SNX8, SOCS2, SOD3, SORCS2, SORCS3, SOWAHC, SOX12, SOX15, SOX18, SOX30, SP5, SPATA13, SPATA18, SPATA2L, SPATC1L, SPEF1, SPEN, SPICE1, SPIDR, SPMIP5, SPNS1, SPRED3, SPRR1A, SPRR2A, SPTA1, SPTB, SPTSSB, SRC, SRD5A1, SRF, SRGAP2B, SRGAP2C, SSR3, SSU72L4, ST3GAL1, ST7, STAB1, STARD5, STC1, STEAP2, STIM1, STING1, STK32A, STMN3, STON1, STRC, STRN4, STX3, SUCO, SULF1, SULT1C4, SUN1, SUSD4, SYCP2, SYDE2, SYNC, SYNDIG1, SYNE3, SYNE4, SYNGR3, SYNJ2, SYT12, SYT13, SYT15, SYT15B, SYT3, TACSTD2, TAF13, TAF4, TAFA5, TAGAP, TBC1D3, TBL1X, TCEAL2, TCERG1, TCF7L1, TDRD3, TDRKH, TECR, TENM1, TENT4A, TENT5B, TET2, TET3, TEX9, TFCP2L1, TFF3, TFPI2, TGFBR3L, TGIF2, THBS2, THBS4, THOC6, THRA, TIFA, TIGD2, TIMM22, TJP3, TLCD3A, TLCD4, TLE1, TLL2, TM4SF4, TM6SF2, TMC7, TMCC2, TMEM108, TMEM114, TMEM119, TMEM123, TMEM125, TMEM132A, TMEM132C, TMEM134, TMEM139, TMEM144, TMEM178A, TMEM178B, TMEM179B, TMEM183A, TMEM215, TMEM217, TMEM242, TMEM243, TMEM26, TMEM37, TMEM40, TMEM41A, TMEM45A, TMEM45B, TMEM61, TMEM74B, TMEM87B, TMOD1, TNC, TNFAIP8, TNFRSF10C, TNR, TNRC18, TNS3, TOB1, TOX2, TPBG, TPD52, TPP1, TPT1, TRAPPC6A, TRIB2, TRIL, TRIM17, TRIM37, TRMT9B, TRPM3, TSLIG3A, TSPAN11, TSPAN12, TSPAN13, TSPAN18, TSPAN4, TSPAN5, TSPAN7, TTBK1, TTN, TTYH3, TUB, TUBA8, TUBB2B, TUBB4A, TUSC2, TVP23C-CDRT4, TWIST2, TXNDC17, UAP1L1, UBALD1, UBTF, UBXN10, UCN2, UGT8, ULK4, UNC13B, UNC13D, UQCRC2, USP11, USP13, USP53, UST, UTS2R, VAV3, VCL, VEPH1, VSIG1, WDR1, WDR17, WFDC1, WFDC2, WFIKKN2, WFS1, WIPF1, WIZ, WNK1, WNK2, WRNIP1, WTIP, WWC1, WWP2, XKR6, XXYLT1, XYLT1, YJU2, ZBED3, ZBTB1, ZBTB2, ZBTB22, ZBTB26, ZBTB46, ZBTB8A, ZC2HC1C, ZCCHC14, ZCCHC18, ZDHHC22, ZDHHC3, ZFP36, ZFP36L2, ZFP92, ZFR2, ZNF134, ZNF177, ZNF208, ZNF300, ZNF316, ZNF358, ZNF362, ZNF391, ZNF395, ZNF420, ZNF501, ZNF512B, ZNF541, ZNF549, ZNF573, ZNF575, ZNF580, ZNF592, ZNF676, ZNF711, ZNF800, ZNF835, ZNF98, ZYX
Column: pgen.1011230.s012.xlsx-Sheet1-PWC3_gene

Genes (730): A2M, AASS, ABCB6, ABL1, ACADL, ACADS, ACKR1, ACOT11, ACSS3, ACTB, ADAM19, ADAM28, ADAMTS15, ADAMTS7, ADAMTSL2, ADAMTSL5, ADCYAP1R1, ADGRB1, ADRB1, AHCYL1, AHNAK, AHRR, AK1, AKT1S1, ALPK2, AMACR, AMD1, ANKEF1, ANKRD2, ANKRD24, ANKRD31, AOX1, APH1B, APOD, APOE, APOL2, AQP11, AQP3, ARHGDIB, ARL4C, ARSJ, ASGR1, ASIC1, ASPNAT, ASRGL1, ATE1, ATF7, ATOH8, ATP11A, ATP11C, ATP8A2, BAMBI, BCL6, BEX5, BFSP1, BGN, BIRC3, BIVM, BLMH, BMP8B, BNC1, BNC2, BRINP1, BTC, BTRC, C19orf81, C1QTNF3, C1orf226, C2CD3, C3orf52, C4BPA, C5orf15, C5orf46, C8orf34, CA10, CA3, CA8, CABLES1, CACNA1D, CACNA2D2, CACNG4, CACNG8, CADM3, CALB2, CAMK1D, CAPZB, CARM1, CASP8, CATSPER2, CBR3, CBX6, CCDC102B, CCDC141, CCDC144A, CCDC148, CCDC152, CCDC28B, CCDC88B, CCK, CD276, CD40, CD99, CDC50B, CDKN2A, CELF2, CFAP251, CFAP263, CFAP95, CGB7, CGNL1, CHAC1, CHEK2, CHFR, CHMP2B, CHMP4C, CHRNB1, CHST9, CKMT1A, CLDN10, CLDN19, CLGN, CLIC4, CNTN3, CNTN6, CNTNAP2, COBLL1, COL1A2, COL22A1, COL26A1, COL5A2, COL6A3, COL7A1, COLGALT1, COMMD9, COX15, COX6C, COX7A1, CPEB2, CPHXL, CPLX1, CPT1C, CRACDL, CRB2, CRB3, CRMP1, CST1, CST4, CST6, CTNNA3, CTTNBP2NL, CXCL1, CXCL6, CXCR4, CYB5R3, CYFIP2, CYGB, CYP11A1, CYP1B1, CYP27C1, CYP2W1, DBNDD1, DCHS1, DCN, DENND1B, DENND1C, DENND2D, DGCR6, DGKD, DGKH, DHRS2, DLGAP1, DLL4, DLX1, DLX2, DLX3, DNAH6, DNAH9, DNAI1, DOCK10, DOCK11, DOT1L, DPF3, DPT, DUSP16, DUSP2, DUSP4, DVL3, DYNAP, DZIP1, EDNRA, EEF2K, EFHC2, EFNB1, EHD2, EHD3, EIF3C, EIF4E2, EIF4E3, ELF3, ELOVL4, ELOVL7, EML5, EMP1, ENPP5, ENTPD3, ENTREP2, EPAS1, EPB41L4B, EPDR1, EPHX3, EPPK1, ERCC6, EYA4, FAAH, FAM107A, FAM131B, FAM149A, FAM153A, FAM168A, FAM181B, FAM234A, FAM241B, FANK1, FAP, FBP1, FCHO1, FERMT2, FEZ1, FGD1, FGF13, FHL1, FHL2, FIBCD1, FLNB, FLT1, FMNL3, FN1, FNDC1, FOXC2, FOXF1, FRG2, FRMD8, FSCN1, FYTTD1, FZD1, GABRA4, GALNT8, GARNL3, GAS1, GAS6, GASK1A, GATA2, GATAD2A, GATM, GCA, GDAP1, GDF6, GFAP, GFM2, GJB2, GLB1L2, GLI2, GLIPR2, GNA14, GNB4, GNG11, GOLT1A, GPNMB, GPR158, GPRC5C, GPX3, GRIN2B, GRIN2D, GRK3, GRN, GRP, GSTM1, GUCY1A2, GYPC, HAGH, HCN2, HDAC1, HEPH, HEY2, HIP1, HIVEP1, HLA-DOA, HLA-DPA1, HLX, HOOK1, HOXB2, HRH1, HS3ST3A1, HS6ST2, HSCB, HSD17B2, HTR2B, ID2, ID4, IDH3A, IFNAR1, IFNLR1, IGF2, IGF2BP2, IGLON5, IGSF3, IL15, IL17RD, IL18, IL21R, INHBA, INHBB, INPP5A, IP6K3, IRF6, ITGB8, ITM2C, JAK3, KBTBD11, KCNJ10, KCNN1, KCNQ1, KCNQ3, KCTD12, KCTD4, KCTD9, KHK, KIAA0930, KIF27, KIF5C, KIF7, KIRREL3, KISS1, KIT, KLRG2, KNDC1, KREMEN1, LAMB1, LAMP3, LASP1, LCA5L, LCN2, LGALS3, LGALSL, LGR4, LGR6, LHFPL2, LHFPL6, LIMD2, LINC02798, LMBRD2, LMNA, LMTK1, LOXL2, LPAR2, LPP, LRRC38, LRRC8A, LRRIQ1, LRRN4CL, LSR, LUM, LYN, MALL, MAML2, MAN1A1, MAP3K1, MAP7D3, MAPK12, MAPK6, MARCKSL1, MARVELD1, MAZ, MB21D2, MBD3L2, MCAM, MCF2L, MCOLN2, MCOLN3, MEGF11, MEIOB, MESP1, MFHAS1, MFNG, MGAT4B, MGP, MME, MMP12, MMP14, MMP16, MOAP1, MOB3B, MOCS1, MRGPRX3, MROH7, MRPS25, MSANTD3, MTARC2, MTMR10, MUC6, MXRA5, MXRA7, MYCL, MYH14, MYO10, MYO1D, MYO7A, MYOC, MYRF, NAGS, NCKAP5, NCOA3, NDEL1, NEDD4L, NELL2, NEXMIF, NID1, NIPAL3, NKIRAS2, NMNAT2, NMNAT3, NOTCH3, NPM1, NR2F1, NR2F2, NR3C1, NRBP1, NREP, NRP1, NRXN3, NSG1, NSMCE1, OGG1, OR2C3, OR51E1, OR51E2, OSTM1, P3H2, PADI2, PAH, PAIP2B, PARP16, PARP8, PATJ, PC, PCBD1, PCDH1, PCDH10, PCDHA10, PCDHA2, PCDHA3, PCDHA6, PCDHB6, PCDHGA9, PCSK4, PDE10A, PDE2A, PDE4A, PDE8A, PEAR1, PEDS1, PEDS1-UBE2V1, PFKFB4, PGAP4, PGM5, PHF7, PIGS, PIK3C3, PIK3R3, PIR, PLAU, PLCG2, PLEKHG1, PLEKHO1, PLIN4, PLPP7, PLPPR5, PNMA2, PNMA3, PNMA6A, PNMA8C, PODN, POGLUT2, POM121, PPIL1, PPIP5K1, PPP1R1C, PPP1R37, PPP1R3C, PPP6R1, PRCD, PRELID2, PREX2, PRKAA2, PRKCA, PRKCSH, PRKD3, PROS1, PRR16, PRR36, PRRC2C, PRRX2, PRSS16, PRSS35, PRUNE2, PSD2, PTGER2, PTPRF, PURB, PUS7, PVALB, PXDN, QNG1, R3HCC1, RAB38, RAB3IP, RAB4A, RALGPS1, RALYL, RAMP1, RAP1B, RAP2B, RBKS, RBM11, RBP7, RBPMS2, REEP6, RENBP, RFFL, RFTN1, RHOJ, RHOU, RIMKLA, RIMS4, RNF180, RNF43, RPA2, RPRML, RPS6KA4, RPS6KL1, RRAGD, RRM2B, RSPH1, RSPH3, RSPO4, RTN4RL2, RUNX1, S100B, SAA1, SATB1, SCD5, SCG2, SCLY, SCN3B, SCOC, SCRN1, SEC14L6, SEMA3E, SEMA3F, SEMA5A, SEMG1, SENP7, SEPTIN9, SERPINA3, SERPINA5, SERPINH1, SERPINI1, SERTM1, SESTD1, SEZ6L2, SFXN4, SGIP1, SH3BGRL2, SH3GL1, SHANK2, SHB, SHBG, SHISAL1, SIPA1L1, SLC12A5, SLC16A12, SLC16A9, SLC1A5, SLC25A25, SLC25A26, SLC25A4, SLC28A3, SLC35F2, SLC44A3, SLC46A1, SLC46A3, SLC4A7, SLC7A4, SLC8A3, SLC9A5, SLC9A7, SLC9A9, SLC9C2, SLF2, SMAD9, SMARCC1, SMCO3, SMIM10L2A, SMIM43, SMKR1, SNAI2, SNCA, SND1, SNTB1, SOCS2, SOD3, SORCS3, SOX12, SOX18, SP5, SPATA13, SPATA18, SPATA2L, SPEF1, SPNS1, SPTB, SPTSSB, SRD5A1, SRGAP2B, SRGAP2C, SSU72L4, STARD5, STEAP2, STMN3, STON1, STRC, STRN4, SUCO, SULF1, SULT1C4, SUSD4, SYNC, SYNDIG1, SYNGR3, SYT13, SYT15, SYT3, TACSTD2, TAFA5, TAGAP, TCEAL2, TDRKH, TENM1, TET2, TET3, TEX9, TFF3, TGFBR3L, THBS2, THBS4, TIFA, TIMM22, TJP3, TLCD3A, TLCD4, TM4SF4, TMEM119, TMEM125, TMEM132C, TMEM139, TMEM178A, TMEM183A, TMEM215, TMEM26, TMEM40, TMEM45B, TMEM74B, TMOD1, TNC, TNFAIP8, TNFRSF10C, TNR, TNRC18, TOX2, TPBG, TPP1, TRIL, TRIM17, TRIM37, TRMT9B, TSPAN11, TSPAN13, TSPAN18, TSPAN5, TSPAN7, TTN, TUB, TUBA8, TUBB2B, TUSC2, TWIST2, UBALD1, UBXN10, UCN2, UGT8, UNC13B, UNC13D, UQCRC2, USP13, UST, VAV3, VSIG1, WDR1, WDR17, WFDC1, WFDC2, WFIKKN2, WIPF1, WIZ, WNK2, XXYLT1, ZBTB8A, ZC2HC1C, ZCCHC18, ZDHHC22, ZFR2, ZNF134, ZNF208, ZNF300, ZNF512B, ZNF580, ZNF676, ZNF711, ZNF98, ZYX
Column: pgen.1011230.s012.xlsx-Sheet1-commonFECD_gene

Paper: PMC11101122 (part 2 of 2)
